Paper: PMC7504859
Source: Rummagene, which extracts columns of genes from supplementary tables. Genes are given as human symbols even where the study used another organism, and not in the table's order.

Column: 12920_2020_Article_772.nxml--GSE62792
Caption: Among those 43 vanishing hubs, 9 were associated with significantly rewired pathways (Table **2**)  Nine differentially co-expressed genes which lost their hub statuses in one or multiple pathwaysAKR1C3ARF6COL6A1HCKITPR1MAP 2 K7SRCAPTYK2VAV2
Genes (24): CSNK2A2, TNFRSF1A, ACTN4, PTPRC, SRCAP, TNFSF10, GSK3B, STAT3, PRPF3, THBS1, HSP90AA1, HLA-A, MTR, EGFR, YWHAZ, ARF6, HLA-DPB1, ATM, MAPKAPK2, CDKN1B, FOXO1, ETS2, SET, BCL2

Column: 12920_2020_Article_772.nxml--GSE37171
Genes (23): YWHAG, CCL5, ABL1, ILK, GNB1, NFKB1, TNFRSF10D, CRKL, GNA14, RAP1B, MTR, ETS1, HDAC3, ATF4, BCL2, SNRPA, XBP1, MAX, CBL, CEBPD, FZD5, CD14, ETS2

Column: 12920_2020_Article_772.nxml--Unnamed_6
Genes (24): PRKCD, ACAP2, ITGAX, BIRC3, SPI1, AKT1, HNF4A, LDHA, NUP214, CXCR4, PRPF3, HLA-DPA1, CREB1, GRB2, FRAT1, ROCK2, CDC42, FADD, ACTA2, CD3D, TOP3A, LCOR, MMP9, MAPK3

Column: 12920_2020_Article_772.nxml--Unnamed_7
Genes (26): CSNK2A2, GRAP, PPP3CC, CYTH3, HDAC1, TRIP6, PRPF3, RAPGEF1, LEF1, ITGB7, PIK3R1, CD14, BCOR, LTB, PLCG1, RAC1, AHCY, DAP3, IKBKB, CDK6, TNF, GIPC1, ARHGEF7, DVL3, TCF3, ATM

Column: 12920_2020_Article_772.nxml--Unnamed_9
Genes (20): WNT11, ACTN1, DDX17, MAPK1, GSK3B, FOXO1, CREB1, PRPF3, PIK3R1, SHC1, RASSF5, YWHAZ, RHOA, GOT2, TRIM28, ALDH9A1, PIK3CA, GNB1, GNAQ, SMAD2

Column: 12920_2020_Article_772.nxml--Unnamed_10
Genes (18): CD247, CCND2, EGFR, MAPK1, SNRPA, ITGA4, RAN, NCK1, PPP2R5C, RHOA, EP300, XBP1, CDKN1B, HSPA5, FOXO1, YWHAQ, LDHB, SMC1A

Column: 12920_2020_Article_772.nxml--Gene
Genes (8): TYK2, AKR1C3, ITPR1, SRCAP, VAV2, HCK, ARF6, COL6A1
